Paper: PMC11849000
Gene lists read by software from the paper's tables and supplementary files (Rummagene). Names were converted to human gene symbols, whatever the organism studied; row order is not kept.

Column: nl4c04290_si_001.xlsx-adj_P_value_0_05-gene_symbol
Genes (987): ABHD15, ABI2, ACHE, ADAMTS1, ADAMTSL5, ADCK1, ADCY9, ADI1, ADNP, AFAP1L2, AGBL5, AGGF1, AGPAT3, AKAP12, AKT2, ALDH16A1, ALG1, ALG13, ALG14, ALKBH5, AMIGO2, AMOT, ANKEF1, ANKRD29, ANKRD34B, ANKRD9, ANP32B, AP4S1, AP5M1, AP5S1, APBB3, APLP1, AR, ARHGAP11A, ARID3A, ARIH2, ARL4D, ARLN, ARMH3, ARPP19, ARSG, ARSJ, ASAH2B, ASAP1, ASB1, ASIC1, ASPH, ASPHD2, ASPNAT, ATAD1, ATAD5, ATF3, ATF6, ATOSA, ATP6V1G2, ATXN7L1, AUH, AUTS2, B3GLCT, B4GALT5, BACE2, BAG1, BAIAP2, BASP1, BBS1, BBS4, BBS9, BCL11A, BCL6, BCLAF1, BCOR, BDH1, BEX3, BEX5, BHLHE40, BHLHE41, BID, BLTP3A, BMI1, BNIP3, BNIP3L, BRCA2, BRD2, BTBD9, BTG3, BTN2A2, C11orf96, C14orf119, C19orf25, C1GALT1C1, C22orf23, C2orf69, C5orf63, C9orf72, C9orf85, CA12, CACNA1C, CACNA1G, CACNB4, CALCB, CALCOCO2, CALHM5, CALM3, CALY, CAMK2B, CAMKK2, CAND2, CAPNS1, CASS4, CAV1, CBL, CCDC125, CCDC183, CCDC47, CCDC8, CCN1, CCNB1, CCND1, CCNT2, CCNY, CD2BP2, CD40, CD44, CD55, CD83, CDC16, CDC25A, CDH4, CDK1, CDK20, CDKN1C, CDKN2B, CELF2, CELF4, CENATAC, CENPF, CENPQ, CENPU, CETN2, CETN3, CFAP210, CFAP410, CFAP97, CGREF1, CHCHD1, CHD9, CHEK1, CHM, CHRD, CHRNA3, CHRNA4, CHUK, CKLF, CLCN2, CLDN11, CLK3, CLU, CMIP, CMTM3, CMTM6, CMTM7, CNIH3, CNN3, CNNM4, CNOT2, CNTNAP3B, COG8, COL13A1, COL1A1, COL2A1, COL5A1, COLEC11, COLEC12, COMMD6, CORO1B, COTL1, COX17, COX19, COX7A2, CPD, CPT1A, CRABP2, CRELD1, CREM, CRMP1, CRTC1, CSE1L, CSKMT, CSPG4, CSRNP1, CSTF3, CTBP2, CTPS1, CTRL, CTSB, CXCR5, CXXC5, CYB5R4, CYP20A1, CYP4V2, CYSTM1, CYTH1, D2HGDH, DAB2, DBF4, DBNL, DCAF11, DCAF7, DCDC2, DCP1A, DCTN4, DDR2, DDX21, DDX51, DDX56, DENR, DEPDC1, DEPP1, DERL3, DET1, DGAT1, DHRS1, DLX1, DLX2, DMKN, DMRTA2, DMWD, DNAJA1, DNAJB5, DNAJC12, DNAJC30, DND1, DNPEP, DOT1L, DRAM1, DRAM2, DTNA, DTWD1, DYNC2H1, DYRK1A, EARS2, EBAG9, ECHDC1, ECPAS, EDA, EEF1AKMT1, EFHD1, EGFR, EGR1, EIF1, EIF1B, EIF2B5, EIF3A, EIF3E, EIF4A2, EIF4E3, EIF4G2, EIF4G3, EIF5, ELOVL5, EMC10, EMILIN2, EML5, ENTPD5, EPHA7, EPHB2, EPOR, EPSTI1, ERH, ERO1A, ESF1, ESRP2, ETFBKMT, ETS2, EWSR1, EXOSC1, EXTL2, EZH1, FAM117B, FAM131B, FAM13B, FAM171A1, FAM171B, FAM187A, FAM89A, FANCC, FAT3, FAU, FBLN1, FBN1, FBXO25, FBXO4, FEZ1, FGFR1, FHL1, FHL2, FIMP1, FKBP2, FLI1, FLNC, FLRT1, FN1, FOSL2, FOXB1, FOXC1, FOXE1, FOXL1, FOXP2, FRMD4B, FRRS1L, FSD2, FUNDC2, FZD6, G0S2, GABARAP, GABBR2, GADD45A, GADD45B, GALNT1, GALNT16, GANC, GAPVD1, GAREM1, GAS2, GATD1, GCDH, GDF11, GEM, GEMIN4, GFER, GFOD1, GFPT2, GINM1, GLB1, GLCCI1, GLOD4, GLT8D2, GMDS, GNG4, GOLGB1, GOSR2, GP1BB, GPC3, GPC4, GPN2, GPR155, GPR62, GREB1, GRIP2, GRK5, GRM4, GRWD1, GSPT2, GSTO2, GTF2H2, GTF2H3, GTF3C6, GYG1, H2BC15, H4C3, HACD1, HAPSTR1, HES1, HES2, HES7, HGH1, HLA-A, HLA-DPA1, HLA-DPB1, HMGN2, HNRNPA2B1, HNRNPD, HNRNPDL, HNRNPH3, HNRNPR, HNRNPU, HOMER2, HOXA10, HOXA3, HOXA5, HOXA9, HOXC4, HOXC6, HOXC9, HOXD11, HOXD3, HPCA, HS3ST3A1, HSD17B4, HSF1, HSPA13, HSPA1B, HSPA2, HSPA8, HSPB8, HUS1, ICE2, ID2, ID4, IDS, IER5, IER5L, IFT20, IFT38, IFT52, IGDCC3, IGF2, IL10RA, IL17RA, IL32, ING3, INHBA, INHBB, INPP5F, INSC, INSIG1, INSR, INTS6, IP6K1, IRAK1BP1, IREB2, IRF1, IRS2, ITCH, ITGB1, ITPRIP, ITPRIPL2, IVD, JAG2, JKAMP, JMJD4, JMY, JUN, KALRN, KAT6B, KCNC1, KCNE2, KCNJ14, KCNK1, KCNK15, KCNQ1, KCNQ2, KCTD15, KDM6A, KDM7A, KHDRBS3, KHNYN, KIAA0930, KIF5C, KIN, KLF10, KLF2, KLF6, KLHDC2, KLHL27, KMT5B, KPNA2, KRCC1, KRT10, KRT222, KRTAP19-1, KYAT1, L3MBTL3, LAMA1, LAMA5, LANCL2, LDLR, LGALS8, LHX1, LINGO1, LITAF, LMCD1, LMOD1, LNPK, LRIG3, LRMDA, LRP1B, LRRC41, LRRC75A, LRRTM4, LRTOMT, LUM, LYN, LYPD6, MAF, MAFG, MAGOHB, MAN1A1, MAOA, MAP3K13, MAP7, MAPKAP1, MAPT, MARCHF5, MARCKSL1, MARK1, MASTL, MAU2, MBD3, MCCC2, MCL1, MCM5, MCOLN3, MED1, MED31, MEIS1, MEIS2, MEPCE, MERTK, METRN, METRNL, METTL8, MEX3A, MFAP1, MFF, MGARP, MGAT5, MGLL, MIA3, MIB1, MID1, MIEF1, MIEN1, MLLT11, MLX, MMAB, MOB3B, MPLKIP, MPV17, MPZL1, MRPL10, MRPL3, MRPL40, MRPS15, MRPS16, MRPS17, MRRF, MSX1, MT-ATP6, MT-CYB, MTARC1, MTHFS, MXD4, MXI1, MXRA7, MYADM, MYBBP1A, MYCL, MYO18A, MYO1D, MYO9B, NAMPT, NAPG, NAV1, NBN, NBPF1, NBPF12, NCAM1, NDRG1, NDRG4, NDUFB4, NEDD4L, NEFL, NEFM, NELL1, NFATC1, NFATC3, NFIC, NFKB1, NFXL1, NHS, NIPA2, NKD2, NKX3-1, NKX6-2, NLRP1, NME7, NMT1, NOC2L, NOL11, NOL12, NOL8, NOL9, NOTCH3, NOVA1, NPTX1, NR2F2, NR3C1, NRCAM, NRG2, NRXN3, NSG1, NSUN4, NT5C2, NT5DC1, NUBPL, NUDT16, NUFIP2, NUMA1, NUP205, NUP62, NUP98, NUSAP1, ODC1, ODF2L, OLA1, OPTN, ORC3, OSBP, OSBPL10, OSTN, OTUD1, OTULINL, OXCT1, P4HA1, P4HA2, PAQR4, PAQR8, PARM1, PARP1, PATL1, PBX1, PCBD2, PCCB, PCDH7, PCDH9, PCK1, PCNT, PDAP1, PDCD4, PDE12, PDLIM3, PDLIM4, PDPN, PERP, PFKFB3, PFKP, PHLDA2, PHLDB2, PHPT1, PIK3R3, PILRA, PILRB, PKIB, PKP4, PLAAT3, PLAC1, PLCD3, PLCE1, PLEKHA1, PLXNA3, PMAIP1, PMEPA1, PMP22, PNMA8A, PNO1, PNPLA4, POGLUT1, POLA2, POLE3, POLE4, POLR2J2, POLR2J3, POLR3G, POMT2, PPA2, PPHLN1, PPID, PPM1F, PPM1N, PPP1CB, PPP1R10, PPP1R15A, PPP1R9A, PRICKLE1, PRKAA1, PRKAR2A, PRKCB, PROCR, PRPF38A, PRR5L, PRSS23, PSAP, PSMC1, PSMG1, PTDSS2, PTK2, PTPN2, PTPRD, PTPRF, PTX3, PURB, PUS1, PXDN, PXYLP1, QRICH1, RAB12, RAB31, RAB3IP, RAB6B, RAN, RAP2C, RASA4, RBAK, RBFOX3, RBM3, RCHY1, RDM1, REEP3, RFLNB, RFX2, RFX5, RGS10, RGS9, RHOA, RHOB, RHOU, RIMS1, RNASEH2C, RND2, RNF146, RNF157, RNF170, RNF24, RPL21, RPL22L1, RPL23, RPL23A, RPL24, RPL26, RPL27, RPL32, RPL34, RPL36, RPL36A, RPL38, RPL39, RPL39L, RPL5, RPL8, RPL9, RPRM, RPS12, RPS16, RPS19, RPS19BP1, RPS21, RPS27A, RPS29, RPS3A, RPS6KA2, RPSA, RPUSD1, RRAGD, RSL24D1, RTL10, RTN4, RUMY2, RUNX1T1, RWDD2B, SACK1A, SAR1A, SAT1, SBF1, SBK1, SCAF8, SCARA5, SCARB2, SCN2A, SCRN3, SDC1, SDC2, SDF2, SEC61G, SEC63, SEMA6A, SENP1, SEPTIN9, SESN2, SESN3, SETD1B, SEZ6L2, SF3B6, SFPQ, SFXN2, SH3GLB1, SH3PXD2B, SHISA5, SHTN1, SIN3B, SKA2, SLAIN1, SLC24A1, SLC25A13, SLC2A11, SLC2A3, SLC30A7, SLC35G1, SLC37A4, SLC38A7, SLC39A6, SLC44A5, SLC4A7, SLC5A6, SLC6A16, SLC7A10, SLC7A11, SLCO5A1, SLIT3, SLX9, SMAD9, SMARCAD1, SMARCD3, SMARCE1, SMN2, SMOC1, SMS, SNAI2, SNRNP35, SNRPD1, SNRPG, SNUPN, SNX19, SNX2, SORBS1, SPAG9, SPARC, SPATA1, SPATA31H1, SPEF2, SPIDR, SPINT2, SPSB3, SREBF1, SRM, SRSF3, SRSF6, SRSF7, SS18L2, SSBP1, SSNA1, ST3GAL1, ST8SIA4, STAU1, STBD1, STK26, STUB1, STUM, STXBP1, SUMO2, SUZ12, SYBU, SYCP2, SYK, TAB2, TAF5, TAOK3, TASOR, TBC1D5, TBCC, TBCK, TBX2, TCAF1, TCEAL7, TCF7L1, TCHP, TCIM, TCTN1, TET1, TEX2, TFAP2A, TFPI2, THOC5, THRA, TIA1, TIMM10B, TIMP2, TIMP3, TIPARP, TJP2, TKT, TLCD2, TLK1, TM7SF2, TMEM100, TMEM107, TMEM11, TMEM151B, TMEM179B, TMEM184A, TMEM25, TMEM255A, TMEM65, TMEM97, TNFRSF9, TOMM7, TOP2A, TOX, TPBG, TPCN2, TPD52L1, TRA2A, TRAPPC2B, TRAPPC2L, TRIM27, TRIM39, TRMT11, TRMT61A, TRNP1, TSPAN14, TSPAN3, TSR2, TTC32, TTLL7, TUBA1A, TUBA1C, TUBA4A, TUBB2B, TUBGCP4, TXNIP, TXNRD3, UBE2D4, UBE2F, UBE2J1, UBL4A, UCK1, UCK2, UCP2, ULBP2, UNK, UPP1, UQCC5, UQCC6, USP1, USP18, USP38, UTP14A, VCL, VMP1, WDHD1, WDPCP, WDR11, WDR35, WDR5, WDR73, WDR77, WDR90, WNT11, WTIP, XKR6, XRCC1, YAP1, ZBED3, ZBTB11, ZCRB1, ZDHHC21, ZFP36L1, ZFX, ZFYVE26, ZIC2, ZIC5, ZMIZ1, ZMYM4, ZNF207, ZNF226, ZNF230, ZNF24, ZNF264, ZNF285, ZNF419, ZNF446, ZNF462, ZNF480, ZNF512B, ZNF532, ZNF567, ZNF568, ZNF613, ZNF678, ZNF680, ZNF688, ZNF827, ZNF839, ZNRD2, ZSWIM5, ZSWIM7, ZZZ3

Column: nl4c04290_si_001.xlsx-HEK_WT_FC_ǀ1ǀ-gene_symbol
Genes (488): ABHD15, ACHE, ADAMTS1, ADAMTSL5, ADCY9, ADI1, AFAP1L2, ALDH16A1, ALG14, AMIGO2, AMOT, ANKEF1, ANKRD29, ANKRD34B, AP5S1, APBB3, APLP1, AR, ARID3A, ARL4D, ARMH3, ARSG, ARSJ, ASAH2B, ASB1, ASIC1, ASPHD2, ASPNAT, ATF3, ATP6V1G2, ATXN7L1, AUH, B4GALT5, BACE2, BAG1, BASP1, BBS1, BCL6, BDH1, BEX3, BEX5, BHLHE40, C11orf96, C14orf119, C19orf25, C22orf23, C9orf72, C9orf85, CA12, CACNA1C, CACNA1G, CALCB, CALHM5, CALY, CAMK2B, CAND2, CAPNS1, CASS4, CAV1, CCDC125, CCDC183, CCN1, CCNB1, CCND1, CD40, CD44, CDC25A, CDH4, CDK20, CDKN2B, CELF4, CENPQ, CFAP210, CGREF1, CHRD, CHRNA3, CHRNA4, CLDN11, CLK3, CLU, CNNM4, COL1A1, COL2A1, COL5A1, COLEC11, CORO1B, COTL1, CPT1A, CRABP2, CREM, CRMP1, CRTC1, CSKMT, CSPG4, CSRNP1, CSTF3, CTPS1, CXCR5, CXXC5, CYP4V2, CYTH1, D2HGDH, DAB2, DBNL, DCAF11, DCDC2, DDR2, DDX21, DDX51, DEPP1, DERL3, DET1, DLX1, DLX2, DMRTA2, DMWD, DNAJA1, DND1, DRAM1, DRAM2, DYNC2H1, EARS2, EDA, EFHD1, EGFR, EGR1, EIF1B, EIF5, EMC10, EMILIN2, ENTPD5, EPHA7, EPHB2, EPSTI1, EWSR1, EXTL2, EZH1, FAM117B, FAM131B, FAM13B, FAM187A, FANCC, FAT3, FBN1, FBXO4, FEZ1, FGFR1, FIMP1, FKBP2, FLI1, FLNC, FLRT1, FOSL2, FOXB1, FOXE1, FOXL1, FRMD4B, G0S2, GABBR2, GADD45B, GALNT16, GANC, GAREM1, GAS2, GATD1, GCDH, GEM, GFER, GFPT2, GLT8D2, GMDS, GP1BB, GPC3, GPR155, GPR62, GREB1, GRIP2, GRK5, GRM4, GSPT2, GSTO2, GTF2H2, GTF3C6, H2BC15, H4C3, HES1, HES2, HES7, HGH1, HLA-DPB1, HOMER2, HOXA10, HOXC4, HOXD11, HOXD3, HPCA, HSPA13, HSPA1B, HSPA2, HSPA8, HSPB8, HUS1, ID2, IER5L, IGDCC3, IGF2, IL10RA, IL32, ING3, INHBA, INHBB, INSC, INSIG1, IRF1, IRS2, ITPRIP, IVD, JAG2, JMY, KALRN, KCNC1, KCNE2, KCNJ14, KCNK15, KCNQ2, KCTD15, KHDRBS3, KLF10, KLF2, KLHDC2, KMT5B, KRCC1, KRT10, KRT222, KRTAP19-1, LAMA1, LANCL2, LDLR, LHX1, LMCD1, LMOD1, LRIG3, LRMDA, LRP1B, LRRTM4, LRTOMT, LUM, LYPD6, MAF, MAFG, MAGOHB, MAOA, MAPT, MARCKSL1, MCCC2, MCOLN3, MED31, MEIS2, MEPCE, MERTK, METRN, METRNL, MEX3A, MGAT5, MGLL, MID1, MLLT11, MMAB, MOB3B, MPV17, MRPL3, MRPS15, MRRF, MT-ATP6, MT-CYB, MTHFS, MXD4, MYADM, MYBBP1A, MYCL, MYO1D, MYO9B, NAPG, NAV1, NBN, NBPF1, NBPF12, NDRG1, NEFL, NEFM, NELL1, NFATC1, NHS, NKX3-1, NLRP1, NME7, NOC2L, NOL12, NOTCH3, NOVA1, NPTX1, NRCAM, NRG2, NRXN3, NSG1, NT5C2, NT5DC1, NUBPL, NUDT16, NUMA1, ORC3, OSTN, OTUD1, OXCT1, P4HA1, PAQR8, PARM1, PCBD2, PCDH7, PCK1, PDLIM3, PFKFB3, PHLDA2, PHLDB2, PHPT1, PIK3R3, PILRA, PILRB, PKIB, PLAC1, PLCD3, PLCE1, PMAIP1, PMP22, PNMA8A, PNPLA4, POMT2, PPM1F, PPM1N, PPP1R15A, PPP1R9A, PRKCB, PROCR, PRR5L, PRSS23, PTDSS2, PTPRD, PTX3, PXYLP1, RAB12, RASA4, RBFOX3, RBM3, RDM1, RFX2, RFX5, RGS9, RHOA, RHOB, RIMS1, RNF157, RNF170, RPL22L1, RPL23, RPRM, RPUSD1, RTL10, RTN4, RUMY2, RUNX1T1, SAT1, SBF1, SBK1, SCARA5, SCN2A, SDC2, SEC61G, SEPTIN9, SESN3, SEZ6L2, SF3B6, SFPQ, SFXN2, SH3PXD2B, SHISA5, SIN3B, SLAIN1, SLC2A3, SLC37A4, SLC38A7, SLC39A6, SLC44A5, SLC5A6, SLC6A16, SLC7A10, SLCO5A1, SLIT3, SLX9, SMARCD3, SMN2, SMOC1, SMS, SNAI2, SNUPN, SNX19, SORBS1, SPARC, SPATA1, SPATA31H1, SPEF2, SPSB3, SRSF6, SSNA1, ST3GAL1, ST8SIA4, STUB1, STUM, STXBP1, SYCP2, SYK, TAF5, TBC1D5, TBX2, TCAF1, TCEAL7, TCF7L1, TCHP, TCIM, TFPI2, THRA, TIMM10B, TIMP2, TIMP3, TJP2, TLCD2, TM7SF2, TMEM100, TMEM151B, TMEM179B, TMEM25, TMEM255A, TNFRSF9, TOX, TPCN2, TRAPPC2B, TRIM27, TRIM39, TRMT11, TRMT61A, TSR2, TTC32, TUBA4A, TXNIP, TXNRD3, UBE2D4, UCK1, UCP2, ULBP2, UNK, UPP1, UTP14A, VCL, WDR35, WDR5, WDR73, WDR77, WDR90, WNT11, XKR6, XRCC1, YAP1, ZBED3, ZDHHC21, ZFYVE26, ZIC2, ZNF230, ZNF264, ZNF285, ZNF419, ZNF446, ZNF462, ZNF480, ZNF512B, ZNF568, ZNF613, ZNF680, ZNF827, ZSWIM5

Column: nl4c04290_si_001.xlsx-HEK_YAP_KO_FC_ǀ1ǀ-gene_symbol
Genes (197): ADI1, ALDH16A1, ALG14, AMOT, ANKEF1, AP5S1, APBB3, ARMH3, ASAH2B, ASB1, ASIC1, ASPNAT, ATXN7L1, AUH, BAG1, BBS1, BDH1, BEX3, C19orf25, C22orf23, C9orf85, CAMK2B, CAPNS1, CCDC125, CCDC183, CCNB1, CDK20, CFAP210, CGREF1, COL2A1, COLEC11, CORO1B, CRTC1, CTPS1, CYP4V2, D2HGDH, DBNL, DCAF11, DCDC2, DDX51, DERL3, DET1, DLX1, DLX2, DMWD, DND1, DYNC2H1, EARS2, EGR1, EIF5, EMC10, ENTPD5, EPHA7, EPSTI1, EWSR1, FAM117B, FAM13B, FAM187A, FANCC, FAT3, FBXO4, FKBP2, FOXB1, FOXE1, GANC, GAS2, GATD1, GCDH, GFER, GPC3, GSPT2, GTF2H2, GTF3C6, H4C3, HGH1, HOXA10, HOXC4, HOXD11, HOXD3, HUS1, ID2, ING3, IVD, JMY, KCNE2, KCTD15, KLHDC2, KMT5B, KRCC1, LANCL2, LRIG3, LRP1B, LRRTM4, LRTOMT, MAF, MAGOHB, MARCKSL1, MCCC2, MCOLN3, MEIS2, MEPCE, MMAB, MPV17, MRPL3, MRPS15, MRRF, MT-ATP6, MT-CYB, MTHFS, MXD4, NAPG, NBN, NBPF1, NBPF12, NOC2L, NOL12, NOVA1, NPTX1, NRXN3, NT5C2, NT5DC1, NUBPL, NUDT16, ORC3, OSTN, OXCT1, PARM1, PCBD2, PCDH7, PHPT1, PIK3R3, PILRA, PILRB, PNMA8A, PNPLA4, POMT2, PPM1F, PPP1R9A, PTDSS2, RBM3, RFX5, RIMS1, RNF170, RPL22L1, RPRM, RPUSD1, RTL10, SCN2A, SESN3, SFPQ, SFXN2, SIN3B, SLAIN1, SLC37A4, SLC38A7, SLC44A5, SLC5A6, SLX9, SMOC1, SNUPN, SPATA31H1, SPEF2, SPSB3, SRSF6, SSNA1, STUB1, SYCP2, SYK, TCHP, TIMM10B, TM7SF2, TPCN2, TRIM27, TRIM39, TRMT61A, TSR2, TXNRD3, UBE2D4, UCK1, UCP2, UTP14A, WDR35, WDR5, WDR73, WDR77, WDR90, XKR6, XRCC1, ZBED3, ZDHHC21, ZFYVE26, ZIC2, ZNF446, ZNF512B, ZNF613, ZNF827, ZSWIM5
